Gene lists read by software from the paper's tables and supplementary files (Rummagene). Names were converted to human gene symbols, whatever the organism studied; row order is not kept.

Genes (1581): AAR2, ABCA1, ABCB6, ABCC1, ABCF2, ABCG1, ABHD14A, ABHD14A-ACY1, ABHD5, ABI2, ABLIM1, ABRACL, ACADSB, ACE2, ACER2, ACOX2, ACP3, ACSL1, ACSL3, ACTA2, ACY1, ADAM12, ADAMTS1, ADAMTS13, ADAMTS5, ADARB1, ADCY7, ADGRG3, ADGRL4, AFAP1L1, AFG2A, AGK, AGMAT, AGO1, AGPAT3, AGPS, AHNAK, AHNAK2, AHR, AIF1L, AIRIM, AK2, AK4, AKAP1, AKAP12, AKR1A1, AKR1C1, AKR1C2, ALDH1B1, ALDH6A1, ALG3, ALPK1, ALPP, AMD1, AMDHD1, AMIGO2, AMMECR1, AMN1, AMOTL2, AMPD2, ANG, ANK3, ANKH, ANKRA2, ANKRD16, ANKRD46, ANP32E, ANTKMT, ANTXR1, ANXA1, ANXA4, AOPEP, AP1S1, AP1S3, AP4S1, APAF1, APBB3, APOBEC3B, ARF1, ARF3, ARFGAP3, ARHGAP11A, ARHGAP11B, ARHGAP21, ARHGAP5, ARHGEF3, ARID3A, ARID4A, ARID4B, ARIH2, ARL2, ARL6IP6, ARMC8, ARMH1, ARPC3, ARRDC1, ARSB, ASAP1, ASNS, ASZ1, ATAD2B, ATF4, ATF7IP, ATL3, ATM, ATMIN, ATOSA, ATOSB, ATP1B1, ATP1B3, ATP5F1E, ATP8B3, ATXN3, ATXN7L3B, AUH, AUNIP, AURKB, AVIL, B3GALNT2, B4GALT1, BACE2, BAIAP2L1, BAMBI, BAX, BBS12, BBS7, BCAR3, BCL2, BCL6, BCOR, BEND3, BHLHE41, BICD1, BIRC5, BLCAP, BLMH, BLTP1, BMI1, BMP2K, BMP5, BMP6, BMPR1A, BNIP3L, BRAF, BRWD3, BTBD10, BTG2, BTN3A3, BZW1, C10orf88, C11orf24, C11orf65, C11orf71, C12orf60, C12orf76, C18orf54, C1GALT1, C1RL, C1S, C1orf174, C1orf198, C2orf68, C2orf92, C3, C4BPA, C4BPB, C5, C6orf120, C8orf44-SGK3, CA12, CA13, CACNA2D3, CACUL1, CADPS2, CAMK2N1, CAP2, CARD19, CARD6, CARHSP1, CARM1, CARMIL1, CARS1, CASP3, CASP8, CAV1, CBLL1, CBX5, CCAR2, CCDC138, CCDC167, CCDC169-SOHLH2, CCDC28A, CCDC32, CCDC47, CCDC6, CCDC85C, CCDC86, CCDC88A, CCDC90B, CCDC92, CCNA2, CCNG2, CCNJ, CCNL1, CCNL2, CCNY, CD36, CD55, CD59, CDADC1, CDC16, CDC25A, CDC25B, CDC26, CDC42BPA, CDC45, CDC50A, CDCA2, CDCA8, CDH7, CDK10, CDK19, CDK6, CDK9, CDKAL1, CDKL5, CDKN1A, CDR2, CDS1, CDS2, CDV3, CDYL2, CEBPD, CEBPG, CELSR3, CEMIP2, CENPA, CENPN, CEP19, CEP41, CEP57, CEP78, CEP85L, CERS5, CERT1, CFAP410, CFH, CFI, CHAC1, CHAC2, CHCHD3, CHD2, CHERP, CHIC1, CHIC2, CHM, CHML, CHMP1B, CHORDC1, CHPF2, CHST11, CIAPIN1, CIRSR, CISD2, CISD3, CLCA2, CLCN3, CLDN4, CLHC1, CLIC3, CLN6, CLSPN, CLTRN, CNEP1R1, CNGB1, CNIH1, CNNM2, CNOT6, CNP, COA7, COG7, COL1A1, COL5A1, COL5A2, COMMD10, COMMD2, COMMD3-BMI1, COPZ1, COQ10B, COQ5, COX20, COX7B, COX7C, CP, CPB1, CPD, CPEB3, CPNE1, CPS1, CPT1C, CPT2, CRB1, CREBRF, CREM, CRIM1, CRISP3, CROT, CRYL1, CSMD3, CSNK1E, CSNK2A2, CSRNP1, CSRP1, CT83, CTBS, CTDSP2, CTPS2, CTSB, CXCR4, CYB5D2, CYP1B1, CYP39A1, CYP3A5, CYP4F12, CYP4F3, CYRIB, CYSRT1, CYTH2, DAB2, DAG1, DAP3, DAPK1, DCAF12, DCAF5, DCAF6, DCAF7, DCAKD, DCBLD1, DCN, DCP1A, DCP2, DCUN1D4, DDB2, DDN, DECR1, DECR2, DEF8, DEMA1, DENND1A, DENND1B, DEPDC1, DESI1, DESI2, DHFR2, DHODH, DHRS11, DIXDC1, DLG3, DLGAP5, DLX1, DMKN, DMXL2, DNAH1, DNAH17, DNAJC16, DNAJC18, DNAJC30, DNAJC8, DNASE1, DNER, DNLZ, DNPEP, DOCK4, DOK3, DORIP1, DPAGT1, DPH2, DPH3, DPP3, DPYD, DRAM2, DTWD1, DTYMK, DUSP10, DUSP2, DUSP22, DUSP7, DYNC2I1, DYNC2LI1, DZIP3, E2F8, EBI3, EEF1AKMT2, EEF2K, EEIG2, EFCAB14, EFHC1, EFNA1, EFNB2, EGLN1, EGLN3, EHF, EID2B, EID3, EIF4E2, EIF4EBP1, EIF5, EIF5A2, ELF4, ELK1, ELK4, ELL2, ELL3, ELP2, ELP5, EMC3, EML4, ENDOG, ENO2, ENO3, ENOX2, ENSA, ENTPD7, EP300, EPG5, EPOP, EPPK1, EPS8L2, ERBB3, ERCC1, ERCC4, ERCC5, ERLIN1, ERLIN2, ERMAP, ERO1B, ERRFI1, ESCO2, ESPL1, ETFBKMT, ETNPPL, ETS2, EVI5, EXO1, EXOC2, EXOC4, EZH1, F3, F8, F8A2, F8A3, FAAH2, FAF2, FAM168A, FAM229B, FAM234A, FAM43A, FAM81A, FANCD2, FANCG, FANCI, FANCM, FAR1, FAS, FASN, FBN1, FBXL14, FBXL15, FBXO16, FBXO2, FBXO22, FBXW4, FCHO2, FDX1, FEM1B, FGA, FGD4, FGF12, FGF13, FGFR4, FGL1, FHIP2A, FIBCD1, FIGN, FJX1, FKBP5, FKBP7, FLAD1, FLII, FLVCR2, FMR1, FOXC1, FOXC2, FOXF1, FOXF2, FOXL1, FRAT2, FRK, FRMD6, FTSJ1, FUCA1, FXR1, FYRD1, FZD10, FZD6, G3BP1, GABBR1, GABPB1, GAL, GALNT11, GALNT12, GALNT7, GALT, GAS2L3, GBP2, GCC2, GCLM, GCNA, GDA, GDF15, GDPD1, GEMIN5, GFPT2, GFUS, GGCX, GIMAP2, GINS3, GIT2, GJB3, GK5, GKAP1, GLIS2, GLIS3, GLMP, GLS, GLTP, GLUL, GM2A, GMFB, GMPR2, GNA11, GNA13, GNAI1, GNAL, GNPDA1, GOLGA1, GPAM, GPD2, GPN1, GPR137B, GPR137C, GPR160, GPRASP3, GPS2, GRB10, GRN, GSDMB, GSK3B, GSN, GSTZ1, GTF2B, GTF3C2, GTF3C3, GTSE1, GYG1, H1-2, H2AC11, H2AC12, H2AC15, H2AC18, H2AC19, H2AC6, H2AC7, H2AC8, H2AJ, H2BC11, H2BC21, H2BC5, H3C2, H3C4, H3C6, H3C7, HACD2, HAL, HASPIN, HBP1, HCCS, HDAC1, HDAC4, HEATR3, HEATR5B, HEG1, HEMK1, HEY1, HGH1, HGSNAT, HHEX, HHIPL2, HIF1AN, HINT2, HIPK2, HK1, HLX, HMG20B, HMGB1, HMGCL, HMGN1, HMOX2, HNRNPLL, HNRNPR, HNRNPUL2, HOGA1, HOOK1, HOXA13, HOXA5, HOXC13, HPSE, HSD17B8, HSPA1L, HSPB8, HSPH1, HTR3A, HUWE1, HYAL3, ID3, IDH3B, IFI6, IFNLR1, IFRD1, IFRD2, IFT81, IFT88, IGBP1, IGF2BP3, IGF2R, IKBIP, IL10RB, IL13RA1, IL18, IL1R1, IL1RAP, ING2, ING3, ING4, ING5, INHBE, INPP5B, INSL4, IP6K2, IPO4, IQGAP3, IQSEC2, IRAK2, IRF2BP2, IRF9, IRS2, IRX3, ITFG1, ITGB4, ITGB8, ITM2B, ITPR1, ITPRID2, ITPRIP, ITPRIPL2, IVD, JADE2, JAK1, JAK3, JAZF1, JPH1, JRK, JRKL, JUP, KBTBD6, KBTBD7, KCMF1, KCNE5, KCNH5, KCTD10, KCTD15, KDM2B, KDM3A, KDM5A, KIAA0825, KIAA1549, KIAA1586, KIAA1958, KIF15, KIF18B, KIF20A, KIF20B, KIF26A, KIF2C, KIF3A, KIFAP3, KLF4, KLF9, KLHL13, KLHL2, KLHL22, KLHL24, KLHL26, KLHL27, KLHL28, KLRC4-KLRK1, KLRK1, KMT2A, KMT5B, KNL1, KPNA1, KPNA4, KPNB1, KRABD5, KRI1, KRT10, KRT16, KRT17, KYAT3, LAMA1, LANCL1, LAPTM4A, LARP1B, LATS2, LCN2, LCOR, LDLRAD3, LEPROTL1, LGALS1, LHFPL2, LHX2, LIFR, LIG3, LIMCH1, LIN7B, LIPA, LITAF, LMBR1L, LMLN, LMO4, LNPEP, LNPK, LOC101927345, LOC389831, LONRF1, LOX, LPGAT1, LPP, LPXN, LRP10, LRRC27, LRRIQ3, LSM7, LTAP1, LUC7L, LURAP1L, LYRM9, LYSMD2, LZIC, LZTFL1, MAD2L1, MAF1, MAL2, MAN1A2, MAN2A2, MANEA, MAP3K20, MAP4K4, MAPK1, MAPK6, MAPKAP1, MAPKAPK3, MARS2, MATCAP2, MBD4, MBNL1, MCCC1, MCF2L, MCRS1, MCUR1, MDFIC, MDM2, MED23, MED29, MEF2A, MEGF9, MELK, MEX3D, MFAP3, MFAP3L, MFF, MFSD11, MFSD12, MFSD6, MFSD8, MGAT4B, MGST3, MIB1, MICAL2, MICALL2, MID1, MKI67, MKNK2, MKRN1, MLLT3, MLXIP, MMGT1, MMP24OS, MMUT, MOSPD1, MOSPD2, MPPE1, MPRIP, MPV17L, MPZL2, MPZL3, MRC2, MRPL35, MRPL4, MRPL41, MRPL42, MRPL43, MRPS30, MRS2, MSI2, MSRB2, MST1, MSTO1, MT-ND6, MTCH2, MTFMT, MTFR2, MTHFD2L, MTRES1, MTRF1, MUC1, MVP, MYBL2, MYC, MYH10, MYO19, MYO1B, MYO5A, MYO5C, MYT1L, MZT1, N4BP2L2, NAA25, NAAA, NAALAD2, NACC1, NAGK, NAPRT, NATD1, NAV2, NBPF20, NBR1, NCKAP5, NCOA3, NCS1, NDC1, NDFIP2, NDRG3, NDST4, NDUFAF6, NECAB3, NECTIN3, NEDD4L, NEGR1, NFATC2IP, NFATC3, NFE2, NFIA, NFIB, NFYA, NFYB, NFYC, NHLRC3, NHSL1, NID2, NIT1, NKAP, NLK, NLN, NME7, NMNAT1, NMRK1, NMT1, NOL12, NOL3, NOL6, NOP2, NPEPPS, NPHP3, NPR1, NR1D2, NR2F2, NR4A2, NRF1, NRIP1, NSFL1C, NSMCE2, NT5E, NTN4, NTPCR, NUCB2, NUDT12, NUDT15, NUDT2, NUDT3, NUDT6, NUDT7, NUP160, NUP35, NUP43, NUPR1, NUS1, NXPE3, OARD1, OBSL1, ODC1, ODF2, OGFOD3, OGG1, OLR1, OPLAH, OPTN, OSBPL10, OSBPL11, OSCP1, OSGIN2, OSMR, OTUD1, P3H1, P3H4, PABIR2, PABIR3, PALLD, PAN3, PAPPA, PAPSS2, PAQR5, PAQR8, PARPBP, PBRM1, PBX4, PBXIP1, PC, PCMTD1, PCMTD2, PCSK1, PCSK6, PCSK9, PDCD6IP, PDE1A, PDE4B, PDE4D, PDK4, PDLIM5, PDRG1, PDZD8, PEG10, PER2, PEX11B, PFDN4, PGAP3, PGBD4, PGGHG, PGM2L1, PGPEP1, PHF10, PHF11, PHF20L1, PHF21A, PHF5A, PHLDA2, PHLDB2, PHTF2, PIERCE1, PIERCE2, PIEZO1, PIF1, PIGK, PIGP, PIGS, PIGV, PIGW, PIGZ, PIH1D1, PIK3C3, PITPNC1, PJVK, PKD2, PLAGL1, PLAT, PLBD2, PLCB1, PLCD4, PLEKHA1, PLEKHA3, PLEKHA8, PLEKHF2, PLEKHG3, PLIN3, PLPP3, PLS3, PLSCR4, PM20D2, PNKD, PNPLA4, PNRC1, POC1B, PODXL, POFUT2, POGK, POLD4, POLG, POLI, POLR1D, POLR3B, POLR3G, POLR3GL, PON1, POP5, POPDC3, POU2F1, PPCS, PPDPFL, PPIC, PPIL1, PPM1D, PPM1K, PPP1CC, PPP1R12A, PPP1R2, PPP1R3E, PPP1R9A, PPP2R1B, PPP2R2D, PPP2R5C, PPP3CB, PPP6C, PPP6R1, PPT1, PRC1, PRG4, PRKAA1, PRKCA, PRMT3, PRNP, PROSER1, PROSER2, PRPF4, PRR11, PRR14, PRRC2C, PRRT1, PRSS16, PRXL2B, PSAT1, PSMA5, PSMD11, PSMF1, PSORS1C1, PSPH, PTDSS1, PTEN, PTGES3L, PTGES3L-AARSD1, PTGS2, PTP4A1, PTPN21, PTPRM, PTRH1, QSER1, R3HDM1, R3HDM2, RAB11FIP1, RAB2B, RAB40B, RAB4A, RAB7A, RAB8A, RAB8B, RABGEF1, RABIF, RABL2A, RABL2B, RABL6, RAD23B, RAD51, RAD51B, RALBP1, RAMAC, RANGRF, RAPGEF4, RAPH1, RARRES1, RASA1, RASSF3, RASSF8, RBFOX2, RBKS, RBM47, RBM7, RBMS1, RBMS3, RBPJ, RC3H2, RCC1, RCOR3, RDH10, RDH13, REEP1, RELCH, RESF1, RETREG1, RETREG2, RETSAT, REX1BD, RFFL, RGPD6, RGPD8, RGS16, RHBDD2, RHBDF1, RHOBTB1, RHOBTB3, RHOC, RHOF, RHOU, RICTOR, RIOK2, RIOK3, RITA1, RLIG1, RMDN1, RMP64, RNASE4, RNASEL, RND3, RNF10, RNF125, RNF138, RNF141, RNF217, RNFT1, ROBO1, RORC, RPL13, RPL22, RPL22L1, RPL28, RPL31, RPL37, RPS10-NUDT3, RPS15A, RPS27L, RPS6KA1, RPUSD3, RRAS, RRAS2, RRBP1, RRM2, RRM2B, RRN3, RRP12, RSF1, RSKR, RSPH1, RTL8C, RUMY1, RUMY4, RWDD2A, RYBP, S100A8, S1PR3, SACK1B, SACK1D, SAMD8, SANBR, SAP30, SAP30L, SAPCD1, SARM1, SAV1, SCAMP1, SCAND1, SCARA3, SCARA5, SCLT1, SCO1, SCYL3, SDR16C5, SEBOX, SEC22B, SEC24A, SEC24D, SECISBP2, SEH1L, SELENOM, SELENOP, SELENOT, SEMA3G, SEMA4B, SEMA6D, SENP2, SENP7, SERPINB2, SERPINB3, SERPINB4, SERPINE1, SERPINF1, SESN1, SESN3, SESTD1, SETD7, SETMAR, SFT2D3, SFXN1, SGO1, SGO2, SGPL1, SH3BGR, SH3BGRL, SH3D19, SH3PXD2A, SH3YL1, SHISAL1, SHMT1, SHMT2, SHOC1, SHQ1, SIK2, SINHCAF, SIRT4, SIRT5, SIX2, SIX4, SIX5, SKA1, SKP1, SLAIN2, SLC12A2, SLC12A6, SLC16A1, SLC16A3, SLC16A5, SLC16A6, SLC1A1, SLC1A3, SLC1A4, SLC20A2, SLC22A1, SLC23A1, SLC25A19, SLC25A27, SLC25A3, SLC25A30, SLC25A32, SLC25A6, SLC27A4, SLC27A5, SLC2A14, SLC2A3, SLC30A5, SLC33A1, SLC33A2, SLC35B3, SLC35D2, SLC35E2B, SLC35F2, SLC35F5, SLC35F6, SLC36A1, SLC37A3, SLC38A10, SLC38A9, SLC39A10, SLC3A2, SLC41A1, SLC66A3, SLC6A14, SLC6A15, SLC6A6, SLC7A11, SLC7A5, SLFN11, SLFN5, SLITRK6, SLPI, SLX1A, SLX1B, SMAGP, SMIM10, SMIM13, SMIM19, SMUG1, SMURF1, SNAI2, SNRNP27, SNUPN, SNX13, SNX16, SNX8, SNX9, SOCS2, SOCS5, SOHLH2, SON, SORBS2, SORD, SOX6, SPACA9, SPAG1, SPATA2, SPATA7, SPC25, SPECC1, SPIDR, SPIN4, SPINK5, SPIRE2, SPPL3, SREK1IP1, SRFBP1, SRGAP2B, SRGAP2C, SRGN, SRM, SRPK2, SRR, SRSF1, SRSF11, SS18, SSR2, SSU72, SSX2IP, ST3GAL5, STAG1, STAMBPL1, STAT5B, STC2, STEAP1, STIL, STK3, STK35, STN1, STON2, STRADB, STRIP2, STX12, STX6, STXBP4, SUCLG2, SUCO, SUMF1, SUSD6, SWAP70, SYCE3, SYF2, SYNC, SYNGR3, SYNJ1, SYNJ2, SYNJ2BP, SYNJ2BP-COX16, SYNRG, SYT13, TAB3, TAF1A, TAP2, TAX1BP1, TBC1D2, TBC1D9, TBCE, TBX3, TC2N, TCF12, TCF19, TCF3, TCIM, TCN1, TCP11L1, TDRKH, TEN1, TENT5B, TERF2, TET3, TFAM, TFDP1, TFEB, TFF1, TFR2, TFRC, TGDS, TGIF2, THAP1, THAP8, THBS3, THOC6, THRB, TIA1, TIMP2, TJP3, TK1, TK2, TKT, TLCD2, TLCD5, TM4SF1, TMC5, TMED8, TMEM106B, TMEM116, TMEM117, TMEM123, TMEM156, TMEM170A, TMEM184A, TMEM187, TMEM219, TMEM234, TMEM243, TMEM263, TMEM33, TMEM35B, TMEM37, TMEM47, TMEM59, TMEM64, TMEM68, TMEM8B, TMPO, TNFAIP3, TNFRSF10B, TNFRSF12A, TNFSF10, TNKS2, TNNC1, TNS3, TOE1, TOMM40L, TOR1AIP1, TOR3A, TPCN1, TPGS1, TPM1, TPM2, TRAF7, TRAK2, TRANK1, TRAPPC13, TRIM16, TRIM22, TRIM23, TRIM52, TRIM8, TRIOBP, TRIP13, TRIQK, TRMT6, TROAP, TRPC1, TSC1, TSC22D2, TSC22D3, TSG101, TSLIG2, TSPYL4, TTC14, TTF2, TTK, TTL, TTLL1, TTLL12, TUBA1A, TUBB2A, TUBB2B, TUBB4B, TUBB6, TUBG1, TULP3, TXLNA, TXNIP, TXNL4A, U2AF1L4, UBA6, UBAP2L, UBE2D4, UBE2K, UBE2S, UBE2W, UHRF1, USP28, USP31, UTP23, VANGL1, VARS1, VASH2, VAV3, VDR, VIPAS39, VIRMA, VPS26A, VSIR, VTN, VWA5A, WASF2, WBP2, WDCP, WDR13, WDR24, WDR31, WDR33, WDR35, WDR55, WDR5B, WDR6, WDR73, WEE1, WIPI1, WNK1, XPC, XPOT, XPR1, XYLT2, YDJC, YIF1A, YIPF5, YPEL2, YPEL3, YPEL5, YTHDF3, YWHAZ, ZBED3, ZBED8, ZBTB18, ZBTB2, ZBTB43, ZC3H12C, ZC3H6, ZC3H8, ZCCHC2, ZCRB1, ZDBF2, ZDHHC11, ZDHHC11B, ZDHHC2, ZDHHC3, ZDHHC9, ZFHX3, ZFP36, ZFP36L2, ZFP90, ZFYVE1, ZHX1, ZKSCAN1, ZMAT1, ZMAT3, ZMYM3, ZMYM6, ZNF165, ZNF226, ZNF25, ZNF264, ZNF277, ZNF329, ZNF33A, ZNF362, ZNF395, ZNF397, ZNF449, ZNF514, ZNF587B, ZNF592, ZNF614, ZNF639, ZNF791, ZNF862, ZSCAN20
Column: 41598_2020_78682_MOESM2_ESM.xlsx-S9-Unnamed_1
Caption: chaperone Grp94 (Hsp90b1)18, in addition to NF-YA and -YC themselves (Fig. 1A,B, Supplementary Table **S1**)  Supplementary Tables

Genes (1024): AAMP, AARS1, ABCA7, ABCB8, ABHD17B, ABHD2, ABHD8, ABL1, ABTB2, ACAP2, ACAT2, ACKR2, ACO2, ACOT8, ACTL6A, ACTN1, ACTN3, ACTR1A, ACTR1B, ACTR2, ADRM1, AEN, AFMID, AGFG2, AGPAT1, AGPAT5, AHNAK, AIMP2, AIRIM, AK2, AKAP8, AKAP8L, AKR1D1, AKTIP, ALDH4A1, ALDH6A1, ALKBH6, ALKBH7, AMD1, ANAPC5, ANKHD1, ANKHD1-EIF4EBP3, ANKRD11, ANKRD16, ANKRD23, ANKRD27, ANKRD34A, ANKRD39, ANKS3, ANKZF1, ANP32A, ANP32E, AP2A1, AP3M2, APOLD1, ARAF, ARFGAP2, ARHGAP19, ARHGAP33, ARID4A, ARL16, ARL4A, ARL6IP1, ARL6IP6, ARMC1, ARMH1, ARMH4, ARVCF, ASF1B, ASPM, ATF7, ATG9A, ATOX1, ATP2A1, ATP5F1B, ATP5F1E, ATP5IF1, ATP5MC1, ATP5PD, ATP6AP1, ATP6AP2, ATP6V1E2, ATPAF2, AURKA, AURKB, BABAM1, BAZ1B, BBS10, BCAS3, BCL2L1, BCL2L11, BFAR, BIVM, BLM, BLOC1S3, BMAL1, BORA, BPGM, BRD8, BRIP1, BRPF3, BTD, BUB3, C10orf143, C12orf60, C19orf44, C21orf58, C22orf39, C2orf92, C5orf22, C9orf85, CABLES2, CALR, CALR3, CALU, CAMTA1, CARS2, CAT, CBLB, CBX5, CCDC102A, CCDC137, CCDC186, CCDC25, CCDC61, CCDC66, CCHCR1, CCNB1, CCNB1IP1, CCNB2, CCNF, CCNG1, CCNG2, CCNK, CCNL2, CCT6A, CCT7, CD70, CD74, CDC14B, CDC20, CDC23, CDC45, CDC6, CDCA2, CDCA3, CDCA8, CDK2AP2, CDKN2D, CDKN3, CDNF, CEBPG, CENPF, CENPK, CENPM, CEP131, CEP152, CEP44, CEP57, CEP68, CEP89, CETN2, CETN3, CFAP20, CHAF1A, CHCHD2, CHCHD6, CHCHD7, CHD6, CHEK2, CHKA, CHKB, CHLSN, CIC, CIRBP, CKAP2, CKAP2L, CKAP5, CKS1B, CKS2, CLIC1, CLK3, CLTA, CNEP1R1, CNNM2, CNOT1, CNOT3, CNPY3, COL5A1, COPE, COPS7B, COQ10B, COTL1, COX14, COX6B1, COX8A, CRAMP1, CREB3L2, CREB3L3, CREB3L4, CREBRF, CRY1, CRYZL1, CSTF1, CTH, CTPS1, CTTNBP2NL, CYB5R5, CYTH2, DAPK3, DAZAP2, DBP, DCAF11, DCAF15, DCAF7, DCAKD, DCLRE1C, DCTN4, DCUN1D4, DCXR, DDA1, DDOST, DDX19B, DDX39A, DDX49, DDX54, DEDD2, DERL2, DGCR8, DGLUCY, DHCR24, DHCR7, DIAPH3, DLGAP5, DLX2, DNAAF3, DNAAF8, DNAJB5, DNM2, DOLPP1, DPH2, DPP3, DRC10, DRC3, DRC9, DROSHA, DUSP10, DYRK1B, E2F3, E2F7, EBP, ECT2, EDEM3, EDF1, EFNB2, EHD4, EIF2AK3, EIF2B2, EIF4A1, EIF5, ELAC2, ELAVL1, ELK1, ELOC, ELOVL5, ELP4, ENO1, ENSA, EPM2AIP1, ERAP1, ERCC2, ERG28, ERI3, ERV3-1, ETF1, ETV5, EVI5L, EXOC4, F11R, FAAP24, FAM117A, FAM161A, FAM53C, FAM76A, FAM76B, FANCF, FANCM, FAR1, FASN, FASTKD3, FAT4, FBH1, FBXO24, FBXO5, FBXO8, FCHO1, FER, FICD, FKBP14, FKBP1B, FKBP3, FLAD1, FLII, FLYWCH2, FMNL3, FNBP4, FOXK2, FOXRED1, FRMD5, FRYL, FYN, G3BP1, GART, GAS2, GATAD2A, GATAD2B, GBF1, GCDH, GET3, GET4, GFPT1, GGCT, GID4, GINS4, GIPC1, GLCCI1, GLO1, GLRX5, GLYR1, GMFG, GNA12, GNAZ, GOLGB1, GOLIM4, GOLPH3L, GOLT1B, GOT1, GPR108, GPR137C, GPT, GPX4, GRN, GSK3B, GSTO2, GTF2E1, GTF3C5, GTPBP6, GYS1, H2AC11, H2AC12, H2AC17, H2AC25, H2AC7, H2AC8, H2AJ, H2AX, H2AZ2, H2BC11, H2BC12, H2BC17, H2BC26, H2BC3, H3C12, H3C2, H3C3, H3C4, H3C8, HABP4, HACL1, HACL2, HAPSTR1, HBP1, HEMK1, HERPUD1, HES1, HEXIM2, HGS, HIBADH, HIGD1A, HINFP, HINT2, HIRA, HLA-E, HLTF, HMG20B, HMGB2, HMGCR, HMGCS1, HNRNPA1, HNRNPAB, HNRNPC, HNRNPK, HNRNPL, HNRNPLL, HNRNPR, HNRNPUL1, HNRNPUL2, HRH1, HSCB, HSP90B1, HSPA14, HSPA5, HSPB6, HYCC1, IARS1, IDH3G, IDI1, IER5, IER5L, IFT140, IFT27, IL23A, ILF2, IMMP1L, INCENP, ING1, INSIG1, INTS3, INTS4, IP6K1, ISCA2, ISOC2, ITPKC, ITSN1, IVD, JUP, KANK3, KANSL2, KANTR, KAT6B, KAT7, KATNB1, KCNAB2, KCNK1, KCTD7, KCTD9, KDM4A, KDM4B, KHSRP, KIAA0319L, KIF14, KIF1B, KIF20A, KIFBP, KIFC1, KLF10, KLF6, KLF9, KLHL25, KMT2E, KMT5A, KMT5C, KPNA2, KPNB1, KRABD5, LAMTOR4, LAPTM4A, LBR, LCA5, LCN12, LDB1, LENG1, LIN52, LMAN2, LMBR1L, LMLN, LMNTD2, LMO4, LRCH4, LRP8, LRRC28, LRRC45, LSM4, LTN1, MACO1, MAF1, MAGI3, MAMDC4, MAML1, MANF, MAP1A, MAP2K3, MAP3K11, MAP3K12, MAP3K3, MAP3K9, MAP4, MATCAP1, MBOAT2, MCEMP1, MCM3, MCM5, MDC1, MED19, MED29, MED30, MEGF9, METTL13, METTL17, MFSD12, MGAT2, MGRN1, MIEF2, MIIP, MIS12, MLH1, MMAB, MON1B, MORF4L2, MOSPD3, MPND, MPRIP, MPV17L2, MPZL1, MROH1, MROH8, MRPL18, MRPL28, MRPL4, MRPS12, MRTFA, MSANTD4, MSH2, MSH5, MSMO1, MTF1, MTFR2, MTHFD2, MTMR12, MTMR4, MTOR, MTR, MVD, MVK, MXD3, MXD4, MYH10, MYH9, MYL11, MZT1, N4BP2, NADK2, NAIF1, NAP1L4, NARF, NAXD, NCDN, NCOA2, NDUFAF8, NDUFS8, NFATC2IP, NFE2L1, NFKBIB, NFYB, NGDN, NIPAL3, NLGN2, NLK, NOL6, NPC2, NPHP4, NRL, NRXN2, NSDHL, NT5DC2, NUBP2, NUCB1, NUDT18, NUDT2, NUDT21, NUP98, ODAD3, OGDH, OGFOD1, ONECUT2, ORC3, ORC6, ORMDL2, OS9, OSBP, OSCP1, OTUB2, OTUD5, OXLD1, OXSR1, P4HB, PABPN1, PACSIN2, PAF1, PAK4, PAN2, PANK2, PARN, PARP3, PARS2, PASK, PC, PCF11, PCNT, PCNX3, PCSK4, PCYOX1L, PDHA1, PDK2, PDP2, PDXP, PDZD7, PEDS1, PEDS1-UBE2V1, PER1, PET100, PGAP2, PGAP4, PGD, PGP, PHF1, PHF5A, PHPT1, PHTF2, PI4K2A, PIF1, PIGA, PIGN, PIN1, PIN4, PIP4P1, PITPNM1, PJA2, PLAG1, PLCD3, PLEKHA8, PLEKHH3, PLPBP, PMEL, PMF1, PMF1-BGLAP, PMS2, PNKD, PNN, PNPO, PODNL1, POGLUT2, POLR2I, POLR3GL, POLR3K, PPFIA1, PPFIBP1, PPIA, PPM1B, PPM1K, PPOX, PPP1R3F, PPP1R7, PPP2R1A, PPP2R5A, PPP2R5E, PPP6R3, PPWD1, PRADC1, PRDM10, PRKACA, PRKCSH, PRKCZ, PRMT1, PROSER3, PRPF40A, PRPF8, PRR11, PRR12, PRR13, PRR14, PSAT1, PSMA5, PSMB3, PSMD4, PSME2, PSME3IP1, PSPH, PTBP1, PTPDC1, PWWP2A, PXMP4, PYCR2, PYCR3, QPCTL, QRSL1, R3HDM1, RAB11B, RAB3A, RAB40B, RAB40C, RAB4B, RAB5B, RAB8A, RABL3, RAD54L, RALGPS1, RAMACL, RAP2A, RAP2B, RARS2, RASSF7, RBM14, RBM14-RBM4, RBM15, RBM23, RBM27, RBM39, RBM4, RBM42, RBMX, RCCD1, RCL1, RCN2, RDH11, RECQL, REEP6, RELCH, RFWD3, RFX1, RFX5, RGS9BP, RHCE, RHPN1, RIMOC1, RITA1, RMI1, RND1, RNF13, RNF181, RNF20, RNF26, RNF31, RNF34, RNF44, RNF5, RNF6, RNFT2, ROGDI, RP2, RPL18A, RPL36AL, RPLP0, RPN2, RPS6KA5, RRBP1, RRM2, RRP9, RSBN1L, RSPRY1, RTN4IP1, RUVBL2, RWDD1, SACK1D, SAMD4B, SANBR, SAP30L, SARNP, SARS2, SCAI, SDF2L1, SEC31A, SEL1L, SEMA4F, SERTAD1, SERTAD2, SETD3, SETD5, SF1, SFPQ, SFXN3, SH3GL1, SHC1, SHCBP1, SHKBP1, SIN3A, SIRT2, SKA2, SLC11A2, SLC16A1, SLC19A2, SLC25A25, SLC25A28, SLC25A38, SLC25A42, SLC26A2, SLC26A6, SLC2A6, SLC2A8, SLC39A1, SLC41A1, SLF2, SMDT1, SMIM7, SND1, SNRNP25, SNRNP40, SNRPD2, SNRPF, SOD2, SON, SORT1, SOX4, SP1, SP2, SPAG7, SPC24, SPG7, SPRING1, SPRYD3, SPTLC2, SRM, SRPRA, SRSF6, SSR3, SSR4, STAP2, STARD3NL, STARD7, STAT2, STAT3, STIL, STIP1, STK40, STOML2, STON2, STPG1, STRIP2, STT3A, STX5, STXBP5, SUFU, SUN1, SUOX, SWSAP1, TAF1, TANGO2, TARBP2, TARS1, TARS2, TBC1D10B, TBC1D22B, TBCB, TBCCD1, TCEANC, TCERG1, TCF19, TCF3, TCP1, TDRKH, TEDC1, TENT5B, TEPSIN, TERF2, TFCP2, THADA, THAP8, THAP9, TICRR, TIMM17A, TK1, TLE3, TLE4, TLX3, TMBIM6, TMCC2, TMEM160, TMEM161A, TMEM170A, TMEM183A, TMEM217, TMEM256, TMEM38A, TMEM45A, TMEM53, TMEM60, TMEM70, TMEM8B, TMEM97, TMTC4, TMX2, TNKS, TNRC6B, TOB1, TOM1, TOM1L2, TOMM40, TOMM40L, TOP2A, TOP2B, TP53BP1, TPCN1, TPCN2, TPD52L2, TPRG1L, TPST1, TPX2, TRAF7, TRAFD1, TRAPPC6A, TRIM45, TRIM68, TRIP10, TRIR, TROAP, TSACC, TSPAN15, TSPYL1, TSPYL2, TTBK2, TTC16, TTC23, TTC9C, TTF2, TTLL11, TUBB4B, TULP2, TUSC2, TXNDC16, TXNIP, TYK2, UBALD1, UBALD2, UBE2C, UBE2I, UBE2T, UBN1, UBP1, UBXN6, UFD1, UGP2, UMAD1, UNG, UPRT, USP1, USP16, USP5, UVRAG, VAMP1, VCP, VPS35, WARS1, WAS, WASF2, WBP1, WBP11, WBP1L, WDCP, WDR25, WDR37, WDR45, WDR6, WDR62, WDR81, WDR89, WHAMM, WIPI1, XAB2, XRCC3, YBX1, YIF1A, YJU2, YWHAQ, ZBTB20, ZBTB22, ZBTB3, ZBTB32, ZBTB5, ZBTB7B, ZC2HC1C, ZCCHC17, ZDHHC13, ZDHHC24, ZFAND2A, ZFAND4, ZFYVE21, ZMYM2, ZMYM5, ZNF101, ZNF107, ZNF117, ZNF138, ZNF143, ZNF174, ZNF195, ZNF263, ZNF267, ZNF367, ZNF430, ZNF436, ZNF44, ZNF441, ZNF526, ZNF555, ZNF556, ZNF564, ZNF57, ZNF584, ZNF586, ZNF628, ZNF654, ZNF669, ZNF672, ZNF675, ZNF680, ZNF687, ZNF691, ZNF695, ZNF714, ZNF77, ZNF774, ZNF785, ZNF789, ZNF8, ZNF823, ZNF837, ZNF92, ZRANB3, ZSCAN20, ZSCAN32, ZSWIM1, ZSWIM3, ZSWIM4, ZWINT
Column: 41598_2020_78682_MOESM2_ESM.xlsx-S15-Unnamed_8
Caption: chaperone Grp94 (Hsp90b1)18, in addition to NF-YA and -YC themselves (Fig. 1A,B, Supplementary Table **S1**)  Supplementary Tables

Paper: PMC7728767
